Paper: PMC6346238
Gene lists read by software from the paper's tables and supplementary files (Rummagene). Names were converted to human gene symbols, whatever the organism studied; row order is not kept.

Column: CAM4-8-311-s007.xlsx-Sheet1-Unnamed_0
Caption: genes had a higher expression in the CIMP+ subgroup (LFC > 1) (Figure 2A‐C;Table **S3**)  Click here for additional data file
Genes (755): C1orf54, RPS6KA6, NDFIP2, TLX2, SKOR1, SLC35F3, AJM1, CRYBG3, PRKAB1, ADAMTS15, PLGLB1, VMO1, VEGFC, KCNH1, CEBPE, GRM7, TLE2, TXNRD3, TNFRSF4, SPDYA, SERPINE2, BAZ2B, DRC3, GALNT14, PRKG2, KIR3DL2, RNF207, GNRH1, NUDT8, TPD52, PCDHGA10, SPIRE1, PKP1, ITPR2, OR13A1, DPP10, RNASE3, SLC12A5, OBSL1, RGS9, ITGAL, FAS, TUFT1, WWTR1, EPHA5, TMEM178A, XIRP2, AFF2, SPRED1, RCOR2, FRRS1, STYK1, PCDH19, PCDHB13, ADGRE2, RNF168, HYLS1, OTX1, EGFL7, GUCY1A2, KCNK5, TASP1, MAP7, NFATC4, NRIP3, METAP1D, SLC44A3, FERMT1, GAB3, GPR176, MDFI, DNAJC12, ACP5, RUNX2, SFRP4, SPATA9, CA8, PCDHGA8, FSCN2, UCN, ZNF35, ZNF621, PCDHGC5, TNNI3, NYNRIN, PON1, SPARC, PLEKHA4, TACC2, ANKRD1, SLC17A9, PHF10, FLT4, CELSR2, PLD6, ST8SIA6, NOTCH2, PCDHB9, BEX2, GLT1D1, GPX7, LHFPL2, ASGR2, MAML3, PRDX4, SPEG, STARD13, NTN1, RTKN2, PCDHB14, TPM2, IRX3, GNAZ, HS3ST4, IFITM1, CALHM6, CSMD1, TP53INP1, TNFRSF18, CTBP2, NUDT19, SIGLEC9, ADD3, PIP5KL1, RPS6KL1, ARHGAP6, PLCB4, UNC79, SPATA20, CSGALNACT1, CBR1, HGFAC, WDR41, GTF3C5, CHN1, FOXL1, LTA, PNPLA7, KLRF2, CCND2, TMT1A, MEF2C, PCSK4, MAPK8IP2, BCL2L2, GIPC3, DPCD, ERBB4, SHC3, GALNT1, ONECUT2, TXK, CCDC180, PDZD2, SLC4A3, XYLT1, HOXA10, MEIS2, PTPRN2, AMN, PCDHGA12, SLC2A9, ZNF662, EXD3, SLC6A20, DEPDC7, HUNK, PCDHGB7, IRX1, NID2, KREMEN1, NREP, DEPTOR, MUC1, LCA5, FAM47E, ASB13, TLR3, NPR2, PLAU, LONRF2, ELFN2, ZDHHC21, CHD5, MDK, CLBA1, NFATC1, CES3, TRAM2, SYTL4, HSD17B1, ST6GALNAC3, CORIN, GNA11, RAP1GAP, HHIP, SCARB2, EBF4, TMEM26, ASXL3, ZNF660, HAAO, CUEDC1, SDC1, PPFIA3, ITSN1, CYP2E1, CD84, PRELID3A, TANC1, ITGAE, STAB2, KCNK9, COL24A1, MERTK, MNS1, DDO, AMZ1, KIF21A, ZNF185, HOXA4, TRAK1, MYO1C, KLF4, MYLK, CACNB4, ZNF469, PPFIBP1, IGLL1, TSHZ3, TMEM132E, ME3, TRIM47, ADCY9, CAMSAP2, GOLIM4, UST, ZNF619, F2RL1, TGFBR1, VAT1, ANKRD31, ALS2CL, CMTM2, PPM1H, PCDHGB3, DOK4, RGMA, SYCE1L, DRC4, C3orf80, TTC8, PREX2, GBP4, CNN2, KCTD3, NEIL2, TSPAN32, SCIMP, CHRNA6, TRPM2, GADD45A, CXCR2, TRIO, PLXDC1, SERPING1, RGS12, KANK4, EPHB4, COL27A1, PRTG, RGPD4, TCF4, MFSD2B, MAP3K5, GAB1, NIPA1, ALG1L2, LAT2, GOLGA8M, ACOT12, PALS2, ATP8B1, FKBP1B, MXRA7, PRPF40B, TMEM176B, SNX25, FOXD4L1, RPP25, MAF, TTC28, KCNIP3, KIFC3, BTNL9, CACNA1I, THSD1, HYDIN, EVA1A, SEMA4A, ALDOC, RAPGEF3, SHROOM3, SACK1B, ZBTB16, RAVER2, LONRF3, LAMB1, EMID1, ADAM11, HPDL, TMEM220, ZNF165, DZIP1, THEMIS, GARIN1A, CATSPER2, GXYLT2, KLHDC7B, CDCP1, TLX3, PCDHB12, ITGA2, GABRB3, PLAC8, IGF2BP2, MT1F, CLDN7, SESN1, DST, ST8SIA1, ACOT4, KIAA1549L, ZFPM2, NEK3, CCDC181, HOXA7, GPR135, CLOCK, ERO1B, SETD7, ARHGEF17, RGS6, HOXA3, ADPRH, RARRES2, SYT14, KRT2, FHL2, BEX1, TLE4, CREG2, KCNT2, FAM241B, ABCA2, FLRT3, CABCOCO1, CYSLTR2, FHIT, ZBBX, FLT3, URAD, GAS2L1, CCDC136, MEGF6, TSKU, LNX2, BCHE, RAI14, LMNTD2, LCT, RHBDL1, ENG, CNTNAP1, NLN, GAB2, CRABP1, NECTIN3, HSF4, RFX8, DRD4, ASAH2B, ABO, CPEB2, COL5A2, POU4F1, PLXND1, ACY3, WDFY3, KCNQ4, GRAMD1C, SLC19A2, TNNT1, IRAG1, VSIG10, SIGLEC7, PCDHGA6, KCNMB1, IER3, PLCD3, ATP9A, CD38, SMPD3, SLC2A14, CBS, GAREM2, ECPAS, RAG1, GPR174, SYNE3, PCDH10, MYO5C, ORAI3, INKA2, PMEPA1, ARHGEF10L, TSPAN9, NECTIN1, CFH, WNK2, VPREB1, MANEAL, RHOBTB3, SH3RF1, MALT1, PCDHB11, FXYD6, MMP2, NCF4, SLC10A5, HECW2, NFIX, OLFML3, SMYD2, SLC7A7, TTC22, GREB1, CFAP46, ELAVL4, SNAI2, PTPN14, PFN2, IFI44L, DBNDD1, ALDH3B2, DRC5, MYO1G, NCALD, CADM4, RHOB, SLC25A4, CD8A, MACC1, L3HYPDH, HOXA9, PRKCZ, PSD, NECTIN2, ZNF768, NOL3, PAM, OLFML2B, TIMP3, ELANE, PDLIM1, MRPL41, GOLGA8R, TP73, KCNJ12, SBF2, PRR5L, ACSF3, ZSCAN9, NPDC1, ADGRG5, ZNRF3, FGD1, CDKN2A, ZNF418, SHANK2, MUC4, STAM, CCL2, POLR3G, CHST13, RALGPS1, CLDN9, MFHAS1, DPYSL4, WFS1, PLXNC1, ZNF423, ABHD12B, PCDHGB2, PGPEP1L, ZNF862, FANCL, SLC29A4, NRP1, THSD7A, ADAMDEC1, TNIP3, MXI1, BEST3, SORBS3, SPOCD1, EPCAM, DENND6B, SOCS2, ANKDD1B, PCDHGC3, FNDC10, SV2C, TUSC1, SLC25A13, HESX1, KCNK6, ITPRIPL2, PLIN2, LTK, HFM1, MPPED2, AHNAK, MATK, AMH, HNMT, PTGES, SIGLEC6, NPAS1, NKD2, JAKMIP3, FAM110D, PCDHGA11, MAN1A1, SH3RF3, DRAXIN, MYO18B, TFEC, AKAP12, GSDME, DOCK3, ZBTB46, ARHGAP22, HCAR3, DLX2, NAP1L3, GGACT, TRPV6, GZMM, PCDHGA7, LAMP5, DCHS1, GALNT9, EPHB1, DAAM2, CYB5A, TSPAN33, EFNB2, FBP1, VWA7, RWDD2A, PTGER3, MYOF, FABP6, DOCK6, CCNP, KREMEN2, ENPEP, PHKA1, DPEP1, PCDHB8, LZTFL1, CNKSR3, GLDC, HEPACAM, CLCA1, PKIG, REG4, KAZN, ADHFE1, CLCF1, RAPGEF5, TPCN1, DMTN, MACIR, NINJ2, GLI3, JAM2, SHQ1, MINDY1, HACD1, ATP6V0A4, PLAAT5, TMCC3, SLC35G1, CLYBL, FAM135A, NCS1, ARID5B, TRIM59, CCDC138, TMEM176A, CREB3L3, FSTL3, C9, SCARB1, CD40LG, CALCRL, HSH2D, NKX2-1, GOLGA8O, MYO6, SNAI1, NOD2, KCNC3, MSRB3, PCDHB10, C11orf21, UROC1, IL1RAP, HOXA6, MAPK10, PTPRF, GOLGA8N, CTSH, COL14A1, DYNC2H1, TNFAIP8, ESR1, ZNF620, AUTS2, ARHGAP39, DOCK5, LAMA3, LHX3, TSPAN13, SH3BGRL2, ZNF534, PRCD, TMEM213, CPS1, KRT8, B4GALT2, SPRYD7, CAMK2N2, STAP1, C1orf21, TBC1D4, PPP1R13L, HEY1, PBX3, MCAM, PWWP2B, L1CAM, LILRA1, PCDHGC4, PAPLN, NOG, CRPPA, KRT1, TBKBP1, SPATA6, STOX2, DPYS, ABTB2, NBPF3, CAPN11, PITX1, DISP1, ZNF727, RAB33A, NEK5, TRABD2B, INPP4B, S1PR1, GFRA1, HOXC9, IL7R, PRDM8, HOXA5, TF, FLNB, COL9A3, NNMT, SKAP1, LSAMP, SELENOP, COL5A3, DLL1, F8, SNTG2, HSPA2, BICDL1, HTR1F, PRKCG, CDKN1C, CARMIL1, PDIA5, SOBP, TRIM71, CPM, LTBP2, MSR1, CLDND2, SEMA6D, EEF1A2, MSI2, CFTR, CD2, ARRDC4, RND3, PLS3, EMP1, FAT3, PTPRU, SERINC2, C1orf53, PMAIP1, LIPG, DNM1, ARHGEF16, RAB40B, SLAMF6, DPF1, LYPD3, RAP1GAP2, LGMN, GLB1L3, ZSCAN4, CSPG4, HEMGN, ICAM5, TACR1, NIPAL2, PKIB, CLEC9A, AFDN, TTLL6, MMP7, HPGD, PLXNB2, CMBL, MME, FAM171A1, CREB3L2, TAL1, MTURN, GBP5, MPO, MAEL, DMPK, TFAP2C, TNFRSF10B, TTLL10, IL12A

Column: CAM4-8-311-s007.xlsx-Sheet1-Unnamed_2
Caption: genes had a higher expression in the CIMP+ subgroup (LFC > 1) (Figure 2A‐C;Table **S3**)  Click here for additional data file
Genes (757): CCDC181, MYO5C, NIPAL2, NEIL2, KCNK6, C1orf53, TRIO, SLC29A4, ZNF423, CALHM6, RGMA, TBKBP1, GFRA1, FGD1, STOX2, GALNT9, TNIP3, MAEL, VWA7, KCNIP3, ST8SIA1, CLOCK, FABP6, OLFML2B, DPEP1, GPR174, FXYD6, NECTIN3, MAF, OR13A1, NBPF3, FERMT1, ALS2CL, AMN, SH3BGRL2, ITGAL, CORIN, ARHGEF16, HSF4, CLDND2, LTBP2, ZNF185, CFAP46, PSD, LYPD3, SPATA9, PNPLA7, PCDHGB2, PRKCG, ZNRF3, PLD6, MINDY1, TNFRSF10B, PTGER3, DEPDC7, PCDHGA12, MACIR, PBX3, CPEB2, CCDC136, WWTR1, IGLL1, TASP1, CREB3L3, PMAIP1, FBP1, SETD7, SESN1, KCNJ12, SPRED1, TMEM132E, TMEM176A, ECPAS, SIGLEC6, ARHGAP6, ABTB2, EPHA5, THSD1, CNN2, PGPEP1L, ADD3, TLE4, ONECUT2, DRD4, KRT2, FOXL1, SLC6A20, CREG2, GAS2L1, SH3RF1, ASAH2, ACOT4, IL12A, LIPG, PLGLB1, RGS12, CRABP1, GAB2, ARID5B, PLXNC1, PCDHB9, CEBPE, PFN2, MANEAL, KCNT2, CUEDC1, DYNC2H1, CHN1, SPRYD7, VEGFC, DRC5, CLDN7, SLC25A4, DEPTOR, NCF4, SPATA20, ALG1L2, PLXND1, RAI14, SKAP1, CALCRL, SLC4A3, CHST13, TXK, CLCA1, GARIN1A, ORAI3, RWDD2A, MSI2, SLC35G1, CMTM2, ZNF862, AKAP12, CYP2E1, HPDL, PTPRN2, ACP5, CABCOCO1, KCNQ4, SLC17A9, NOL3, UNC79, COL5A3, TTC22, ZNF662, KRT8, ERBB4, MYOF, ENG, SIGLEC9, CSPG4, OBSL1, NFIX, AHNAK, SLC44A3, KIR3DL2, TSKU, BEX1, HPGD, WDFY3, ZNF469, PRPF40B, BICDL1, SPATA6, GOLGA8R, RGS6, DISP1, CDKN2A, FANCL, GOLGA8M, ITGA2, WDR41, CBR1, TMCC3, NUDT19, SEMA6D, GPR135, ARHGAP22, ZNF35, ARHGAP39, PRKAB1, TACR1, FHIT, DMTN, FHL2, ERO1B, MUC1, TTLL6, FSTL3, SORBS3, SHROOM3, TMEM176B, ADGRE2, RNF207, NLN, DRAXIN, TPM2, SMPD3, IRAG1, PCDHB13, CD40LG, CDKN1C, MYLK, ZBTB46, SKOR1, MAML3, CRPPA, AFF2, NTN1, ALDOC, DZIP1, C1orf21, ABHD12B, TSPAN9, SNAI2, VSIG10, GAREM2, MAP3K5, ZDHHC21, RCOR2, TRIM71, ARRDC4, NYNRIN, ATP6V0A4, PKP1, GADD45A, MUC4, BEX2, PRCD, HOXA9, PITX1, SIGLEC7, TRPM2, FNDC10, CELSR2, WFS1, PCDHB12, ZNF727, PPFIBP1, MME, PAPLN, KIAA1549L, GOLGA8N, PWWP2B, SPEG, NPBWR1, SLC10A5, SHANK2, BAZ2B, MEIS2, MCAM, NRIP3, LMNTD2, LHFPL2, THEMIS, ZFPM2, RALGPS1, RAG1, LCA5, SV2C, HHIP, AUTS2, WNK2, BCHE, PPFIA3, LCT, LAT2, ADCY9, PCDHGA6, PKIG, TMT1A, SERPINE2, ARHGEF10L, MDK, MNS1, TFEC, SLC25A13, CHRNA6, NEK3, NECTIN1, PPM1H, ZSCAN9, PMEPA1, TNFAIP8, EVA1A, HOXA4, NOG, MYO1G, RAB40B, LTK, DOCK3, OTX1, PLXNB2, CPS1, STAM, PDLIM1, SLC12A5, KCNK9, KLF4, SCARB2, SDC1, LGMN, HAAO, HYDIN, SHQ1, KREMEN1, MTURN, MSRB3, XIRP2, TBC1D4, ST8SIA6, NBL1, CSMD1, CNTNAP1, TGFBR1, EGFL7, PRTG, SNAI1, NUDT8, KIFC3, ZNF660, FLRT3, KCNC3, TMEM220, PLS3, GBP4, CTBP2, GLDC, TRAK1, ADAMTS15, POU4F1, EEF1A2, BTNL9, IFI44L, HESX1, RND3, DPF1, FOXD4L1, HECW2, PIP5KL1, PLCB4, DOCK6, TRIM59, TTLL10, PCDHGA11, VMO1, MT1F, LONRF2, NFATC4, MYO1C, SCIMP, RNF168, MERTK, HEMGN, GTF3C5, DST, CXCR2, FLNB, SLAMF6, CLYBL, URAD, ASXL3, GLI3, HCAR3, NPR2, TLX2, HFM1, KCTD3, IRX3, PCDHGB7, NEK5, MMP7, PTGES, ZNF768, NAP1L3, PRKCZ, CCDC180, PTPRF, GLT1D1, ABCA2, CYSLTR2, TXNRD3, SPDYA, ZNF418, TNNT1, PDIA5, NRP1, CREB3L2, RHOBTB3, ADHFE1, ITGAE, ITSN1, RAPGEF3, SOBP, SCARB1, NINJ2, MAP7, GNAZ, TP53INP1, GBP5, MACC1, GALNT14, TACC2, TTC8, CSGALNACT1, TMEM26, NECTIN2, TSPAN32, PLAAT5, DMPK, CCND2, MAPK10, KCNK5, PHKA1, CRYBG3, CD2, ADAMDEC1, EPCAM, PRKG2, TMEM213, SPARC, COL27A1, ZNF165, TRIM47, PCDHB10, IRX1, TUFT1, C3orf80, TLR3, SLC2A9, DNM1, EFNB2, TP73, FAT3, COL5A2, FAM171A1, SYT14, MYO6, TSPAN13, SNX25, ASGR2, MYO18B, PCDHB8, DPYS, PLAU, DCHS1, DOK4, DPP10, L3HYPDH, KREMEN2, HYLS1, NFATC1, TSHZ3, ANKDD1B, DRC3, FRRS1, HEPACAM, CCNP, SPOCD1, ICAM5, DNAJC12, ZNF620, HSPA2, CNKSR3, ABO, FSCN2, ATP9A, CTSH, STAB2, PCDH19, HOXA6, CHD5, NCALD, F2RL1, UCN, SOCS2, MAN1A1, TSPAN33, CDCP1, CLEC9A, RGS9, VAT1, STARD13, SH3RF3, CAMK2N2, HOXC9, SYTL4, UROC1, CD8A, GABRB3, DPYSL4, MEGF6, C1orf54, TLX3, DOCK5, SYNE3, SMYD2, PHF10, FAM241B, TCF4, ELAVL4, MDFI, MPPED2, SLC2A14, RTKN2, PLIN2, JAKMIP3, INPP4B, NKD2, TPCN1, PAM, STYK1, NOTCH2, COL14A1, MMP2, C11orf21, PCDHGB3, DLX2, CBS, HUNK, DLL1, PTPN14, ARHGEF17, HOXA7, PCDHGA7, ELFN2, GREB1, AMZ1, CAMSAP2, BEST3, DAAM2, THSD7A, TAL1, MEF2C, CA8, GAB1, KRT1, XYLT1, GLB1L3, LONRF3, KCNH1, CPM, GPR176, PCDHGA10, EPHB4, RUNX2, EBF4, NCS1, GALNT1, PLEKHA4, TNNI3, CD84, FKBP1B, CFH, GIPC3, CCDC138, TANC1, RAP1GAP, ZNF621, GSDME, LHX3, MXI1, PDZD2, PRDM8, HSD17B1, DDO, RNASE3, RPS6KA6, FAM135A, RAP1GAP2, LAMP5, TNFRSF4, NOD2, METAP1D, GOLIM4, ESR1, LSAMP, HOXA5, PREX2, AJM1, TTC28, CLCF1, RHBDL1, ZNF619, PLCD3, NREP, GAB3, IL7R, TRABD2B, NID2, PRDX4, KAZN, SNTG2, FAS, PCDHB14, ACY3, RAB33A, NKX2-1, CCL2, MFHAS1, FAM47E, RAPGEF5, ADPRH, JAM2, PCSK4, TLE2, TIMP3, MFSD2B, PKIB, RHOB, HS3ST4, LTA, SERPING1, NNMT, HOXA10, MALT1, MRPL41, PRELID3A, PPP1R13L, L1CAM, C9, ZNF534, F8, EXD3, TF, LILRA1, KLHDC7B, PLXDC1, ENPEP, PON1, NIPA1, PLAC8, AFDN, FLT3, PCDHGC3, HGFAC, MT-ND6, HOXA3, KLRF2, GRAMD1C, UST, SHC3, SFRP4, CD38, PCDH10, DENND6B, SERINC2, PTPRU, HEY1, RPP25, CATSPER2, TNFRSF18, HACD1, FLT4, EMID1, LZTFL1, ZSCAN4, TRPV6, ASB13, MSR1, CLBA1, STAP1, COL9A3, PCDHGC5, CMBL, ATP8B1, GUCY1A2, S1PR1, ACSF3, KCNMB1, IER3, B4GALT2, GNRH1, TUSC1, ST6GALNAC3, NPDC1, ME3, MATK, SELENOP, ANKRD1, VPREB1, RARRES2, PAK6, MPO, NPAS1, SACK1B, TRAM2, CAPN11, FAM110D, ALDH3B2, AMH, GNA11, BCL2L2, COL24A1, ADAM11, PCDHB11, HNMT, GGACT, ACOT12, RGPD4, TPD52, SPIRE1, ZBTB16, CADM4, LAMB1, DRC4, DPCD, REG4, SLC35F3, ITPR2, CACNA1I, GPX7, SEMA4A, ITPRIPL2, HSH2D, EMP1, OLFML3, EPHB1, CARMIL1, CLDN9, ZBBX, TFAP2C, GOLGA8O, RPS6KL1, POLR3G, RFX8, DBNDD1, ANKRD31, GXYLT2, RAVER2, SBF2, ADGRG5, LAMA3, SLC19A2, IGF2BP2, KANK4, GRM7, TMEM178A, MAPK8IP2, INKA2, PRR5L, CES3, HTR1F, LNX2, GZMM, IFITM1, ELANE, SLC7A7, CYB5A, SYCE1L, MXRA7, NDFIP2, CACNB4, KIF21A, IL1RAP, PCDHGA8, CFTR

Column: CAM4-8-311-s009.xlsx-Sheet1-Supplementary_Table_7_Fusions_detected_by_FusionCatcher
Caption: After filtering, 119 translocations remained, represented by 30 unique gene combinations (Figure 4A,B; Table **S7**)  Click here for additional data file
Genes (30): YPEL5, NOL4L, KMT2A, SEPTIN11, METRNL, PDCD6IP, HNRNPC, NKX2-1, NFATC1, PSPC1, TBCD, TRB, OAZ1, TCF7, PCGF3, STIL, MAEA, PFKP, CTDP1, TNRC6B, MTAP, ARHGAP26, CTBP1, SPI1, LBH, TPT1, SLC66A2, RCBTB2, LZTFL1, EEPD1

Column: CAM4-8-311-s009.xlsx-Sheet1-Unnamed_1
Caption: After filtering, 119 translocations remained, represented by 30 unique gene combinations (Figure 4A,B; Table **S7**)  Click here for additional data file
Genes (33): LMO2, MAEA, MTAP, METRNL, TBCD, TCF3, CDK6, TAL1, SPI1, SEPTIN11, NFATC1, MLLT1, AFDN, NCOR2, KMT2A, CTDP1, ZNF219, ASXL1, ANLN, SLC66A2, SLC6A20, LYL1, ZMYM2, TRA, LPAR6, CTBP1, EEF1A1, KLF6, TASP1, NR3C1, LBH, YPEL5, TCF7

Column: CAM4-8-311-s009.xlsx-Sheet1-Unnamed_6
Caption: After filtering, 119 translocations remained, represented by 30 unique gene combinations (Figure 4A,B; Table **S7**)  Click here for additional data file
Genes (29): OAZ1, CTBP1, TNRC6B, SEPTIN11, PSPC1, MAEA, NKX2-1, NOL4L, MTAP, CTDP1, LBH, LZTFL1, PDCD6IP, EEPD1, SPI1, RCBTB2, TBCD, METRNL, STIL, PFKP, ARHGAP26, SLC66A2, TPT1, YPEL5, NFATC1, HNRNPC, PCGF3, TCF7, KMT2A

Column: CAM4-8-311-s009.xlsx-Sheet1-Unnamed_7
Caption: After filtering, 119 translocations remained, represented by 30 unique gene combinations (Figure 4A,B; Table **S7**)  Click here for additional data file
Genes (31): TCF7, LBH, AFDN, TASP1, MTAP, TBCD, CTBP1, MLLT1, CTDP1, TCF3, NFATC1, EEF1A1, SEPTIN11, SPI1, ZMYM2, YPEL5, METRNL, KLF6, LPAR6, KMT2A, NR3C1, ANLN, LYL1, CDK6, ZNF219, MAEA, TAL1, SLC6A20, SLC66A2, ASXL1, LMO2

Column: CAM4-8-311-s008.xlsx-Sheet1-Unnamed_7
Caption: reads, and 43 variations in 11 genes were retained after filtering (Figure S3A,B; Table **S5**)  Click here for additional data file
Genes (11): CBX8, EED, DNMT1, PHC2, DNMT3B, CBX4, MTF2, EZH2, CBX2, DNMT3A, JARID2
